Paper: PMC4072999
Gene lists read by software from the paper's tables and supplementary files (Rummagene). Names were converted to human gene symbols, whatever the organism studied; row order is not kept.

Column: gb-2014-15-4-r56.pdf-2-Gene_name
Genes (19): TBC1D8, CES5A, MFAP3L, DNM3, CLSTN1, AHR, RGS7BP, ZBTB20, AGTPBP1, R3HDM2, MLLT10, GALNT9, EPHA4, DCDC2, FBXL5, TYW3, KBTBD8, NOTCH2, STAC

Column: gb-2014-15-4-r56-S1.docx-0-Gene
Caption: methylated region (DMR) of genome-wide significance (using a conservative significance level of 9 × **1**)  Additional file 1: Table S1linear mixed model on TwinsUK dataset RPM values showing values for age, depression, smoking, alcohol and BMI. The nearest gene feature to a DMR is shown; DMRs occurring within a coding region are shown in bold. Table S2. linear mixed model on RPM factoring values for age, depression, smoking, alcohol, BMI and anti-depressant medication. The nearest gene feature to a DMR is shown, DMRs occurring within a coding region are shown in bold. Table S3. linear mixed model on RPM factoring values for age, depression, smoking, alcohol and BMI removing twin pairs taking anti-depressant medication. The nearest gene feature to a DMR is shown; DMRs occurring within a coding region are shown in bold. Table S4. linear mixed model on Queensland dataset RPM values showing values for age, depression, smoking, alcohol and BMI. The nearest gene feature to a DMR is shown; DMRs occurring within a coding region are shown in bold. Figure S1. averaged expression values of the ZBTB20 gene across 10 brain regions. Figure S2. ZBTBT20 exon 33 and exon 45 case-control comparison for the RNA-seq expression data  Click here for file
Genes (17): ARL5B, GSDMC, DEK, ZNF326, CADPS, CCDC85A, PNPT1, ENOX1, RPL11, ZBTB20, OMA1, FBXO11, TBC1D1, PTPRM, AGBL1, CC2D2A, HECA

Column: gb-2014-15-4-r56-S1.docx-1-Gene
Genes (18): PTPRM, SPRY2, HECA, PNPT1, CADPS, PITX2, ZNF326, AGBL1, GSDMC, OMA1, TBC1D1, ENOX1, CCDC85A, FBXL5, FBXO11, DEK, ASB3, ZBTB20

Column: gb-2014-15-4-r56-S1.docx-2-Gene
Genes (15): ASB3, GNAL, STK32B, LAMC1, TBC1D1, CCDC85A, ROBO1, DDX60L, ZDHHC15, UNC13C, ANO2, ARHGEF2, PTPRM, CXCL13, KIF21A

Column: gb-2014-15-4-r56-S1.docx-3-Gene
Genes (17): OPRD1, PBX1, EPHB1, C6, NRXN3, KCNK13, IL20RB, SRPK1, USP46, TFEB, CLTC, PIP5K1B, MANEA, LRBA, PACRG, STK32B, PALLD
